Gene lists read by software from the paper's tables and supplementary files (Rummagene). Names were converted to human gene symbols, whatever the organism studied; row order is not kept.

Genes (10): MCM2 FN1 APP NTRK1 ESR1 UBC XPO1 CUL3 EGFR TP53
Column: ca9-86-375.nxml-Table_1-Gene_symbol

Genes (10): VEGFA TP53 GAPDH MAPK1 CASP1 EGFR STAT3 CASP3 BCL2L1 MMP9
Column: ca9-86-375.nxml-Table_2-Target

Paper: PMC12755574
